Paper: PMC8006859
Gene lists read by software from the paper's tables and supplementary files (Rummagene). Names were converted to human gene symbols, whatever the organism studied; row order is not kept.

Column: NIHMS1674679-supplement-4.xlsx-Table_S5B-Gene_Name
Caption: See **Table S5A**
Genes (12): AQP3, CCND1, NUCLEOLIN, GAPDH, HOXA1, HMOX1, HOXA9, XPO6, PRMT5, DUSP5, HOXA11, JUN
